Source: Rummagene, which extracts columns of genes from supplementary tables. Genes are given as human symbols even where the study used another organism, and not in the table's order.

Genes (15): CFB CXCL10 CXCL3 IFIT2 IL15 IL18 IL6 LTB MYD88 PTGS2 RELB TGFB3 TNF TNFAIP3 TRADD
Column: 13148_2019_Article_696.nxml--Function
Caption: of many TNFα, IL-6, and IL-1β target proteins that correlate with CVD risk (Table **8**)  ASSURE patient plasma: apabetalone reduces circulating TNFα targets that correlate with CVD risk in patient plasmaMMP-3MMP-12CX3CL1CRPPAPPATNFRSF11BPOSTNOSMVCAM1TLR4 LY96APCSANGPT2

Genes (11): ANGPT2 APCS CRP CX3CL1 MMP12 MMP3 OSM PAPPA POSTN TNFRSF11B VCAM1
Column: 13148_2019_Article_696.nxml--Protein_symbol

Paper: PMC6626370
